Paper: PMC13566810
Source: Rummagene, which extracts columns of genes from supplementary tables. Genes are given as human symbols even where the study used another organism, and not in the table's order.

Column: v1.xml-Table_4-Gene
Genes (16): NQO1, SCD, TXN, G6PD, NFE2L2, SOD1, KEAP1, GPX4, CAT, GSR, GCLM, PRDX1, GCLC, PARP16, SOD2, TXNRD1

Column: v1.xml-Table_5-Gene
Genes (8): CYB5R3, MTARC1, FASN, NQO1, TGFB1, PARP16, COL1A1, SCD
